Gene lists read by software from the paper's tables and supplementary files (Rummagene). Names were converted to human gene symbols, whatever the organism studied; row order is not kept.

Genes (53): FLNA, MFAP5, COL1A2, SKI, ELN, SLC39A13, LTBP4, LRP1, ACTA2, B4GALT7, FOXE3, GATA5, TGFB3, COL2A1, PRKG1, ZNF469, COL4A1, MYLK, FBN1, SMAD2, COL5A2, DCHS1, EFEMP2, TGFBR2, COL4A5, ADAMTS2, MYH11, ADAMTS10, SMAD4, EMILIN1, FBLN5, FLNC, PLOD3, SOX18, LOX, CBS, ULK4, FKBP14, PLOD1, TNXB, FBN2, COL5A1, COL3A1, SMAD3, COL1A1, CHST14, SLC2A10, MAT2A, KDR, LTBP2, BGN, B3GALT6, PRDM5
Column: 41598_2022_8476_MOESM1_ESM.docx-0-Gene
Caption: with connective tissue diseases or they have crucial functions in connective tissue homeostasis (Table **S1**)  Supplementary Information

Paper: PMC8927422
